Paper: PMC3759960
Gene lists read by software from the paper's tables and supplementary files (Rummagene). Names were converted to human gene symbols, whatever the organism studied; row order is not kept.

Column: ijms-14-17204.nxml--Regulators
Caption: efficiency. Post-transcriptional regulators involved in the acquisition of anti-cancer drugs resistance were summarized in **Tables 1**  RNA binding proteins involved in the acquisition of drug resistanceHuRRBM3RBM5IMP3CUG-BP1BRF1HnRNPs H1/H2MTDH
Genes (5): BRF1, IMP3, MTDH, RBM3, RBM5
